Paper: PMC8223655
Gene lists read by software from the paper's tables and supplementary files (Rummagene). Names were converted to human gene symbols, whatever the organism studied; row order is not kept.

Column: gutjnl-2020-321534supp002.xlsx-Suppl_Table_5-Unnamed_7
Genes (22): ALAS1, BMP7, CDX1, DARS1, DNAH1, GLYCTK, KIF20B, MCM6, MLH1, NISCH, PANK1, PHF7, R3HDM1, RAB3GAP1, RIN3, SBNO2, SEMA3G, SIRAL2, TLR9, UPK3A, WDR82, ZRANB3

Column: gutjnl-2020-321534supp002.xlsx-Suppl_Table_7-Unnamed_1
Genes (52): ANGPTL5, APC, BMP2, BMP4, BMP5, BOC, CCND2, CD9, CDH1, CDKN1A, COL4A2, CTNNB1, DACT1, DUSP10, EIF3H, ETV6, FASTKD4, FOXL1, GATA3, GREM1, HAO1, HHIP, KLF2, KLF5, LAMC1, LPAR1, LRIG1, LRP1, MED13L, MYC, MZF1, NOS1, NXN, POLD3, PREX1, PRICKLE1, PTPN1, RTEL1, SATB2, SH2B3, SLCO2A1, SMAD3, SMAD7, SMAD9, TANC1, TCF7L2, TERT, TET2, TFEB, TOX2, TTC22, VTI1A
